Paper: PMC8006284 (part 2 of 2)
Source: Rummagene, which extracts columns of genes from supplementary tables. Genes are given as human symbols even where the study used another organism, and not in the table's order.

Column: Table_1.XLSX-S10-Unnamed_4
Caption: information of GC patients for YTHDF1 expression are summarized in Tables 1, 2 and **Supplementary Tables S1**  Click here for additional data file
Genes (2314): PRKAR1A, DPCD, SAMD5, FLII, MIDEAS, IP6K1, TRIP4, HPDL, CHERP, TERF2IP, HGSNAT, TUFT1, ZFP41, COMT, PSMD14, SEH1L, LIG1, BCKDK, SEC31A, GPR35, ZCCHC17, MOB2, NSMF, GPR137B, FMC1-LUC7L2, KMT5A, STAG2, IRF2BPL, ANAPC5, MCRIP1, CDC42BPG, ZNF516, PPIG, ZMYM3, GATD3, RSF1, BLCAP, SPEN, ACACB, TAX1BP1, SLC38A7, CSRP1, SLC7A7, SCO2, MICALL1, EIF2AK3, EDEM3, KHDC4, POLR2F, SNRPD2, USP48, IRF2BP1, ASXL2, CDCP1, EMC6, CEP250, SIAH1, IDI1, NEDD8, ZMAT3, NACA, PARP9, RTRAF, ARMC7, GTF3C6, GON4L, NIBAN2, UBAC2, CDKN2B, LDB1, UBE2Z, GATAD2A, KALRN, SLC4A2, PITX1, TNK2, LRFN3, UBR2, ZC3H13, PCM1, YJU2B, TCF7L2, HEXIM2, GTF2F1, LRP1, RNF220, ACD, PABPC1, ITSN1, SPRED2, UBAP1, PPP1R35, FBRSL1, AFDN, ZBTB45, BORCS8, FAF2, MTERF4, FOSL2, SERTAD2, DVL1, SERINC1, ANKRD11, B4GALT7, RPL14, RHPN2, MCM8, PIP5K1A, LIMK2, USP9X, ZNF398, TRAK1, TBC1D2, STK25, GNA12, RPS27L, SMG7, NUMBL, ATG3, NEDD8-MDP1, CKAP5, PPFIBP1, TMEM80, TCEA1, APOBEC3C, MAP7D3, PDCD7, SIX5, SLC12A2, MAP3K3, VPS33A, POLD3, COPA, ZGPAT, BPTF, AMACR, AP4E1, KIAA1217, ARHGEF11, SYNC, ZRSR2, RPS6KA1, DTWD1, LARP1, GSDMB, KMT2E, NMT1, LRPAP1, MAP4K4, TMED7, HNRNPUL1, SLC24A1, LATS1, PKNOX1, TIMP2, ITPR3, SDHAF4, ZNF839, ZNF253, ZBTB35, COPS6, MT-CO2, MAN1A2, CHST14, PDRG1, PPL, EEF1B2, GSK3A, MT-ND4L, SH3PXD2B, ANKHD1-EIF4EBP3, NSD1, RHOQ, CTSE, USP54, CTTNBP2NL, CD81, TCEAL9, CCDC102A, PPIL2, TAB1, BTBD9, IRF3, WDR91, MISP, NSD3, ASB14, POLDIP3, RRBP1, PACSIN2, ZNF580, PHF6, CIZ1, CDKL3, NOP9, PROSER2, RPL10, EIF4G2, LSM14A, PLXNA1, NUP153, TP53BP2, PRMT2, GBF1, RHOC, PAK2, MYL9, ZNF609, PRPF18, MED19, BIRC6, RIN3, PASD1, GNAS, LYPLAL1, STAMBP, TRIM68, HEMK1, TES, ARL8A, SPTBN2, AKIP1, WNT5B, CLEC16A, TMED10, YDJC, MAML2, LRATD2, USP25, FIS1, BRD1, GNB2, CDC34, RALB, SH3KBP1, BCAP29, CHCHD1, SEMA4C, PLEKHA3, KIAA0232, MARCHF9, HTRA2, CHD8, HGS, MAP1S, SINHCAF, DNMT3A, UBN1, KLC2, NKTR, HMGN1, KLHL5, DDX27, IL13RA1, ARHGAP12, NDEL1, LIMA1, CAPN15, RALGPS1, LUC7L2, FAAP100, CACTIN, THUMPD3, SOCS2, C4BPB, YY1AP1, RBM26, ECE1, LPCAT1, AHNAK, VRK3, CEP57, BTBD6, RAB11B, WDR3, TYW2, MYO5A, SNF8, NHERF1, FIP1L1, TMEM132A, DNAJB1, CLCN3, GSDMD, ARHGEF10L, C11orf58, CKAP2, RSPH9, CFLAR, RAB14, TCERG1, TNRC6B, PPARGC1B, SNRNP48, FAM120A, ERICH1, SMARCA4, ATG14, EIF2B5, TRMT1, TMEM143, SLC30A9, CASZ1, PRAF2, LTBP3, MCIDAS, FLOT2, RAI14, DDX60, AKAP9, PCSK7, FAM110B, DHDDS, CTNNA1, ATOSA, ZSCAN2, OVOL2, CHMP3, VGLL4, TRIM25, PXDC1, COL17A1, FAM110A, OSBPL9, MOGS, PHC2, RPS11, ZFP64, RRM2B, TBCB, BPNT2, HYOU1, CRYBG3, PPP2R1B, SPSB3, ZNF623, AP3S2, UIMC1, TMEM115, SLC7A5, NKAPD1, OSGIN2, PRKD2, MAP1LC3B, PDS5B, HDLBP, MTREX, PAWR, CFAP298, ATXN7, CACNG8, ZMIZ1, C19orf12, HNRNPUL2, PRR13, GOLGA1, CHMP1A, BMS1, SUMO1, NRDC, MAFF, NDUFAF2, MORC2, TMEM120B, MRPL4, SELENON, USP38, SOWAHC, GIPC1, CHI3L1, DRAP1, SLMAP, PCYT1A, HDGF, SPOPL, SDC3, ERBB3, VHL, DCAF4, ATXN1, PPP1R12C, PTMS, SERTAD3, ATXN2, FRAT2, FUNDC1, MRPS5, S100A16, CELF1, RFWD3, THAP4, PRKAR2A, GPRC5A, TC2N, CCND3, DDX5, TCF3, EMSY, VTI1B, ZFP62, TP53BP1, SET, UFD1, ETAA1, NFIX, HES2, PRG4, MAP2K3, HEATR1, SEPTIN11, ZBTB38, C11orf24, SMARCD3, NCDN, B3GNT3, SNIP1, CDC14A, TMX4, RAD50, MAP2K7, FKBP8, CANX, INPP5A, MIEF2, JCAD, EIF3I, NOL3, STK39, POLRMT, OPTN, SMARCB1, MAP3K4, RAB5C, ARGLU1, PARD3, PJA1, PPP1R3B, ADAM10, VAMP8, SACS, LAS1L, WBP11, MAZ, PLEKHA2, NAA60, CTDSP2, STK11, DEDD2, POLR3D, REL, ALS2, DNAJB6, ABCF2, SUOX, ZFAND2B, HMOX2, PLXNB2, FURIN, SUPT5H, TCHP, ACACA, C1GALT1, EPS8L2, RPL22, CCDC51, RBM5, CROCC, AJUBA, RPS19BP1, NDUFB9, BLOC1S6, COA4, RPL26, ZYX, RBM4, TTC9C, PTPRU, ATL2, NDUFS1, FZR1, BTG2, RHOF, CAMK2G, GTF3C4, LGR4, BICD1, USP14, TECPR2, FAM53B, MTDH, PTPN12, GRK3, DUSP16, TPM4, KANK1, PLEKHM2, BCLAF1, STX16, TMOD3, IST1, BCAN, R3HDM1, B4GALT2, LRCH4, IRGQ, ZNF697, NDUFS7, ZNF219, TALDO1, USP6NL, TMX2, RGS14, FOXK1, ZMYND11, HEG1, ANKHD1, GTF2A1, HERC3, RAB8A, ZNF408, FAM32A, TOP2B, IFITM3, ZNF780A, VAV2, SYNPO, CDK5RAP3, ACVR1B, PRSS8, TPR, RNF103-CHMP3, GTPBP1, PSMD2, ANAPC15, UBXN4, BRCA1, DEXI, GDF11, TLE2, C1orf198, LMO4, RPL28, SRSF4, ORMDL3, WWP1, FBF1, DNM1L, LCMT2, RIPOR1, ZNF142, CSNK1E, ZFYVE1, IQCC, ANXA11, YWHAZ, RXRA, RBBP6, RPS3A, SF3A1, ENAH, ATP13A2, UBFD1, ZNF655, FAM219A, SPRR2D, PER3, EIF4G1, MR1, ZNF121, CCAR2, SMAD5, REPIN1, LSM7, WDR43, EXOC8, EHD1, TACC1, AHDC1, MZT2B, MSLN, TP53I11, CYB561, TNS3, TMEM214, TMEM160, CSTF1, OSGEPL1, MTHFR, PATL1, FOSL1, SAMD4A, GUK1, SLC37A3, SULT1C4, COP1, GOLGA4, PMVK, GLYR1, TMED7-TICAM2, SLC35D4, CDC42EP4, DCTN2, TACC2, NFKB2, ATP5MF, RNF14, WDR73, CDKN1B, PARP14, GRAMD1A, TEFM, PTPN23, PCNX1, PPP4C, TSC22D2, UBE3C, SAV1, ZNF276, TEAD3, NSD2, LIN52, YWHAH, TNS1, DDAH2, PPP6C, ARHGEF3, RNPEPL1, ANTKMT, INAVA, CDCA2, NAPG, WASF2, CSF1, CCDC59, SLC25A29, ISG15, IMMT, CCDC142, SF3B3, YLPM1, PARP11, ZNRF1, TNRC18, MON1B, PLA2G12A, C9orf40, NFKBIE, RPS19, FGD6, RIPK4, FZD5, ACVR2A, CDV3, TP53I3, UBASH3B, CLN3, LASP1, APLP2, BRPF3, TM9SF3, ZNHIT2, RPS6KA3, FMN1, SNRNP70, SPECC1L, EAF1, ADPRS, RNF11, POFUT2, SHROOM3, THTPA, TRAPPC12, FUZ, CCDC88B, HTATSF1, KLF5, TDG, PFDN4, DENR, SLC3A2, KIFC2, GATAD1, TM9SF4, UBC, GTPBP3, TARS1, ZFP36L1, PI4KB, KIAA2013, RGS12, PSMC1, PTAFR, SLC35C1, TMEM186, ALMS1, UBE2V1, TOR4A, NEK9, MIER2, HES6, XPC, ERCC5, OGFOD3, CORO1B, SEC16A, PCDH1, LGALS3BP, CCDC117, PDHA1, IL17RD, PDXDC1, ILF3, DSP, TCAF1, WWC1, POLR1D, AARSD1, TENT4A, PIGQ, ABTB2, KLHDC4, ARHGEF12, ADAP1, DNAJC2, SEC14L2, KIF18A, BRD7, UBTF, DUS1L, GSE1, PPP1R7, RREB1, PALM2AKAP2, UBALD1, MDK, RAI1, CAPZB, RSAD1, RASSF7, TBC1D16, SP100, SLC35B3, ARK2N, FAM8A1, TMUB2, CDC42SE1, ACTN1, RIN2, TRAPPC13, BCL2L2, DDX41, MED15, NDUFS2, MYO9B, DIS3, DIAPH1, RHOBTB2, PAFAH1B2, FBXW5, CASP10, PLXNB1, SPECC1, NACC2, IBA57, TRIM41, TNIP1, RPUSD4, BAZ1B, TGIF1, RBM47, RAB5A, PEDS1-UBE2V1, MAEA, MTCL1, URGCP, DSC2, MVP, TGFB1, RND3, FLYWCH1, BRD3, ZNF579, CMTR1, ZNF462, KLHL21, PDE12, NCOR1, LCOR, UPF3A, ABI2, SIPA1, MAP2, RAB29, RUBCN, BAZ2B, WDR12, IL17RA, NCBP3, LONP1, C19orf44, NCOA6, C2orf68, RPL4, LMNA, EPB41, PBXIP1, JADE2, LRRC24, PTTG1IP, GLRX3, INSIG2, LIMD1, ZMAT2, GPR37L1, PPM1B, CNST, DHX36, CCP110, PRDM10, PCSK9, PSMC3, ATF3, CALML4, KANK2, RNF24, TSSC4, PAQR3, ZNF503, PIK3C2B, DHTKD1, SEC24B, MT-ND3, NNMT, EEPD1, NTMT1, COBL, GPATCH2L, LRRC8E, ITGA6, SP110, UQCR11, FAM204A, PAIP2, ABL2, AGPAT2, MCCC2, AP5Z1, EDF1, PIP5K1C, SPRTN, DEF8, PTGFRN, MITD1, SDF4, FAM50A, ZFYVE27, TBC1D9B, LRP6, LYPLA1, ANKIB1, CHD7, ZNF689, CASKIN2, ERBB2, TRIM13, ZYG11B, CERT1, SH3BGRL3, ST13, MARK3, SRSF11, MCFD2, RPS14, PRR12, B4GALT4, NDFIP1, KLHL42, KCNK1, NDUFS4, GNB1, RER1, TSPAN3, SLC66A1, F11R, PRPSAP2, KPNA6, SERBP1, PRRC1, ESRRA, NEMF, ATP6V0B, MED29, ATP9A, MT-ATP8, HMGA1, HCFC1R1, BAIAP2L1, CXXC5, SLFN5, ADAR, MED17, ALKBH5, RLIM, TMEM141, PITPNB, QRSL1, SAC3D1, BCL2L2-PABPN1, ABAT, PPFIBP2, ARF1, USP7, ZNF606, SERINC3, R3HCC1, SNX33, S100A13, FBXW8, ZNF83, UBR5, PLEKHA7, DNAJC11, LMO7, ZCCHC3, APPBP2, MRPS7, MRPL11, SLC15A2, CNOT7, PPP2R2A, RTL10, KCNK5, DNMBP, MED25, GCOM1, TMCO4, CTNND1, FAM222B, RAD23B, FGFR3, SMAGP, CEP170, SLC12A4, SMIM20, DMTN, ZNF629, STT3B, KRIT1, SIN3A, MAMSTR, LY6G6C, SH3BP1, EXOC7, ATP2A2, RTF2, SMG6, ASCL5, COMMD5, SAMD9, ZNF324, FKBP9, PPCS, GAS6, PPP3CA, PHF20, POLR2J, STXBP1, ZNF496, FAM149B1, CTTN, ARHGEF16, FUBP3, ADD1, SEC24D, IVD, CCDC43, SPCS3, MLEC, UQCRC1, RUNX1, SIK3, SLU7, RBM42, ZBTB14, KLHL23, MID1IP1, PPP6R3, WDR81, IRS1, PCLAF, AXIN2, IQGAP1, ZBTB47, TFIP11, ZNF394, ASB1, LUC7L, TLE5, BMPR2, ITFG1, LHFPL2, REX1BD, UGGT1, FHL3, C19orf53, TCF25, ATP6V0C, CDC42SE2, ANKS6, FBXO11, PPP1R16A, MKKS, NFATC2IP, SAP30BP, TNRC6A, KDM3A, GGCX, WDR5B, TUFM, ARPC3, EIF2AK4, CAPZA2, TATDN2, ASAH1, DUSP8, DYRK2, RCN1, HAUS2, PIAS4, CMPK1, LYPLA2, CCDC15, MICOS10-NBL1, NFE2L2, FNTA, HECA, DLG5, CHPF2, CCDC85C, BICD2, PTPRF, DAAM1, COX6B1, DENND1C, ZBTB7A, EML4, RTN2, CIC, AMOTL2, DCBLD1, ENOPH1, PTGES3L-AARSD1, DOT1L, PHRF1, CCDC97, FAU, GBP3, ZNF668, DAGLB, MLKL, CHKA, SETD2, UBE2S, CALM1, PLEKHA4, PIK3R1, IL18, DNAJC21, DLK2, ZMYND8, RAMAC, MAP2K2, DOCK5, KCTD17, CABIN1, CGN, ZNF572, TCOF1, FAM47E-STBD1, COG3, POLR1G, MYO1D, BSDC1, CPTP, UBN2, ZC3H18, HECTD1, HNRNPC, SGPP1, NES, SEPHS2, UBXN6, EEF1D, NACC1, CD55, KLHL28, FSAF1, KIAA1549, COXFA4, LIF, SLC44A1, FBXW7, LTB4R2, UBE2K, HSPH1, MICAL3, DCUN1D3, POLH, ARL4D, CDC40, SFSWAP, C5orf15, RCC1, ATP6V1E1, DYNLT3, ZNF319, SLC38A2, PRKCSH, CBX5, MYH9, ATF7IP, STRADA, SERPINB2, IFT74, LRRFIP2, GSKIP, NELFB, TRIM56, SRPK1, TNIK, BICRA, BCL9L, AP5M1, PDCD4, PABIR2, TRIP12, KRT80, FGFBP1, MRPL44, PNN, MSN, PSME3IP1, CRAMP1, ATXN2L, EHBP1L1, NDST1, TANGO2, SERTAD1, HR, DDX3X, C14orf119, ADAM9, TRAPPC11, ATP2B4, MMP14, ZNF35, PNMA1, POGZ, CAPN1, ATP6V1A, FOXRED2, EPDR1, LGMN, RPUSD3, EVPL, HOOK3, ADNP, UTP11, TOP1, SPINT1, SMUG1, LAMC2, WRNIP1, C1QTNF6, WDR53, CITED2, SHPK, DST, SETD3, FAM177A1, DNAJB12, POP1, RPUSD2, TSKU, HOOK2, PDLIM4, UBA52, TRIM44, TTI2, PEAK1, ZNF106, ZPR1, NCKAP5L, UQCC4, NME6, ADNP2, LARS1, HOMER3, TSEN54, SEZ6L2, BLTP3A, ZBTB4, KRT18, MBD6, CENPH, SH2D3A, PGCKA1, RWDD4, NHSL3, MT-CO3, ACAD9, MT-CYB, CALCOCO2, MYLIP, INTS14, POFUT1, WDR1, AXIN1, PRRC2C, ALCAM, ARPC5, ILRUN, TBL1X, ZC3H12C, FASN, B3GNT9, MPST, BAX, PEX13, COPG1, ZNF865, ATP7B, ACVR1, CENPV, SF3B2, TOR1AIP2, RPL24, CBLC, THOC2, TOM1L2, NME4, TARDBP, ZNF598, WNK1, NCSTN, KRT19, PSMD13, PACS1, LRRFIP1, PLEKHG2, NPIPA1, MRPL34, MCUR1, PEDS1, DIPK2A, NLN, RAD51, SETD1B, SULT2B1, ZFYVE26, URB1, ZNF664, RASSF3, CCDC6, PRR7, CHURC1, HELZ2, LRP5, TSPAN17, MBNL2, SMARCE1, MTMR12, VEGFA, LRP10, SPG11, ISY1, SP1, FOXK2, SDC4, WBP1L, CDK6, PPP1R15A, MACF1, CHMP7, LGALS8, SCAP, MRPS18A, SECISBP2L, IKZF2, TAF8, ADCY7, RCC2, SLC25A26, GCH1, ZNF337, SCAF4, RTF1, DOCK1, PCNP, ZNF692, FLCN, OFD1, ZNF436, TFB2M, NUB1, CBX4, ZDHHC14, KDM3B, ARHGEF17, FOXO4, BAZ2A, RPL6, SYNJ2, LDLRAP1, PODXL, SAE1, MYD88, N4BP2L2, TICAM2, CNN2, ADGRG1, SLC75A1, PRKACA, TLK1, EMC4, CYTH1, NPLOC4, FMNL2, MYORG, ADGRF1, ZBTB5, CYP2S1, YME1L1, RAF1, OGDH, TLN2, RBMS2, PYM1, SPTAN1, HSP90AB1, MAD1L1, TMEM208, HEATR3, ACTR1A, PGD, SH3BP4, C21orf58, ARHGAP5, GBA2, SMOX, RBBP8, SENP5, TMUB1, TMED9, WAC, CDHR5, NF2, LRRC61, MAP3K7, ELF2, PADI1, LRRC14, RAB18, EHBP1, IL4R, RSRC2, MTSS2, ARPIN-AP3S2, KIF1C, MVD, ZSCAN30, ANKRD13B, GMEB1, GSPT1, AHCTF1, ZNF407, TCEAL8, ANKLE2, PRMT6, ZBTB32, SLC39A9, RERE, PCYT2, KIF3B, COMMD3, ALKBH6, DYNLL2, MAFK, CORO2A, EIF4E2, TRIO, SMPD4, CLDN7, PYGO2, CRTC3, DBNL, TM7SF3, KIF1B, SLC20A2, ENTPD6, PCED1B, GLI4, BRAT1, ARVCF, ZNF544, CNOT12, FBXL19, GNPTAB, SLK, NSMCE4A, GLB1L, RAC1, PLEKHG1, HNF1B, PSMA2, TRIP11, TIMM29, AFG3L2, TBCCD1, CDK2, PIK3CB, FUBP1, LDLRAD2, DDX17, MICALL2, ANKRD1, MLXIP, HABP4, ZNF562, ARRDC1, APBB2, RAPH1, CD63, YWHAG, INPPL1, SLC16A5, ZNF615, RALGPS2, CAPN7, MACC1, RPS4X, FAM193B, S100A11, MAP1LC3B2, NOP14, NCAPD2, LONP2, SETD5, MARK2, LARP4B, TMEM125, DMWD, NHERF2, TIAM1, LAMB2, CEP170B, REXO2, IK, OGFR, EGLN3, C6orf62, ZFAND3, PLXNA2, TPMT, SOX9, KRT14, EGFR, RBMX2, GPBP1, ZSWIM8, USF3, SUSD1, SUZ12, CORO1C, MBD5, UBAP2, CNOT3, CDKN2C, TARS2, ARIH1, MORC3, KREMEN2, ELP3, NONO, MGAT1, EPB41L1, UBE2D3, HDHD5, TXNDC15, SPTLC2, BAHD1, TPGS1, PAQR8, TPT1, ING2, TIMM10B, ARL16, ZNF783, MGA, NFIC, PCBP2, ASPSCR1, NIPBL, UBE2J2, GIGYF2, SLC25A10, ETF1, APTX, ABCA3, ZNF226, DCTN6, CTSD, TNS4, ATP6V1F, WIZ, KIAA0319L, KLHDC3, CEP128, CAB39, NUAK2, BNIP2, ZDHHC7, HSDL2, ADGRL1, PUM1, KRAS, USP47, WDR33, LSM3, UFL1, KATNIP, SLC39A3, RMI2, TELO2, MUC1, ARL4C, ARID1A, KIAA1143, ZNF155, SPATS2, CTNS, DZANK1, GLT8D1, UBE2M, VCF1, UBE4A, SMTN, ATG4B, STIP1, WDR6, DDX51, FBXL18, CXCL11, GTF2H3, NECTIN2, AP2S1, CIITA, MIS12, TTLL5, EPN2, GPBP1L1, MRPL38, PHACTR4, IRF9, MIS18A, FTH1, WDCP, SON, MIA3, PPP1R15B, DEDD, PPP1R37, NCOA3, SCAF8, AOPEP, JOSD1, DVL3, MMP15, DNAJC8, PSMD7, THRA, STK17B, YTHDF3, RBPJ, USP3, PGM2L1, PRRC2B, CD276, RAB35, REXO1, SERF2, BTN2A2, PCDH7, KRT7, ANXA2, POLR2C, PRDM1, NUP43, CBLL1, RFT1, NCF2, PPP2R5C, DHX38, TSPAN14, YY1, CFDP1, DSG2, NAP1L1, ANKRD17, CDS2, IDH3A, TRAPPC3, CCDC9B, CEP68, C11orf68, UVSSA, LYZ, TAF15, PDXK, GOLGA2, HDDC3, RALBP1, MORF4L1, PDP1, KAT6B, CLPB, TEX264, SLC9A8, KAT6A, ACAT2, TSLIG3B, STRN3, HSP90B1, PHLDB3, SEPTIN10, CHPF, RHBDF2, ARAF, SAFB2, CREB3, PTOV1, KANSL1L, SBK1, APPL1, PCSK6, UBXN11, CAMSAP1, AKAP13, AP2A2, LRRC37A, BCAR1, SF3B5, GAB2, NDUFAF7, DNAJC1, COG1, AEN, PRXL2B, MDN1, NPIPB5, MT-ND1, GOLM2, GADD45A, ERCC1, DIMT1, RNASE1, SEMA4D, TFCP2, CEP350, CLSTN1, JMJD1C, RAC3, DRC4, ZFAND4, HMBOX1, FBXO33, FTSJ3, HP1BP3, SMAD7, CTR9, GALNT6, MRPL22, PLEKHH3, UBE2J1, YAP1, GOLGB1, MGRN1, ZNF684, SUN2, LRRC47, GABARAPL2, ARFRP1, TACC3, SLC30A1, CDC25A, UAP1, SOCS4, SNAP47, ZNF444, MTA2, C1orf226, GM2A, MYO1E, TASOR, DIPK1A, DNASE1, HDAC7, RABEP2, CACNB3, SEPTIN8, ZNF646, SUCO, SIRT2, COX6C, ROCK2, GGA2, ARG2, NUP214, ANKH, FBH1, ANKRD52, TIPE1, GTF3C5, H1-2, ITPRIPL2, SUGP2, RTN4, RGP1, PAFAH1B3, ARHGAP11A, ICE1, RITA1, GOT1, CCDC174, TGOLN2, RPS6KB1, HOMEZ, SNW1, ABHD17A, KDELR2, POLR2M, FCF1, PAK1, SLC25A25, CHD2, SNRPB2, SNX16, PTMA, PCNX2, BTBD3, MYCN, RNF40, TULP3, TNFAIP2, FAM47E, ATXN7L3, DDX6, RPL29, IFIH1, PSMD1, ZNF460, NR2F6, TMEM222, LRRC58, TBP, LIN7C, RNF25, RAN, SEC63, EIF2A, MINK1, ZXDC, UBE2R2, RRP7A, TJAP1, SHC1, ASH2L, NPRL3, TUT1, TNIP2, YES1, CLDN12, GOLIM4, GOLGA3, SLCO3A1, GNPAT, NFAT5, MAML3, GATD1, TAOK2, SKI, LAMP2, TRIM33, RPL18A, SPTY2D1, FKBP15, ITPRIP, SFXN3, RPL23, TM9SF1, RTL6, SLC27A4, NTN1, QSER1, PANK3, GIPR, SRP14, PHC3, MPZL3, SIRT7, CUEDC1, CLK3, PKDCC, LAMTOR1, NAA50, MUTYH, UBE2V2, SLC2A4RG, TXN2, RHOT2, EFNB1, TBC1D14, WDR55, DNPH1, C1RL, CLDN4, RNPS1, IL32, NBL1, SF3B1, ABTB1, SPTBN1, TLN1, E2F3, TRAF3, DGCR2, RBM23, SESN2, C9orf78, FAM168A, YWHAB, ARRB1, MRPL12, ERBIN, RUFY2, TLK2, SH3D19, CSNK1A1, PGAM5, ABR, CDK16, EMC1, ZNF618, OXLD1, ZNF780B, NFYA, MBOAT7, GFUS, NAV2, PURB, NGRN, MYCBP2, TTL, MKRN1, MYADM, NCOA4, AIDA, ELF4, TOP1MT, RAB11FIP5, IFFO2, CHID1, ZNF672, POLR3G, SETD7, MLLT6, FAM107B, SEMA4B, SRC, ANAPC11, MEN1, BCAM, TRAPPC2, UBE2E3, PEX6, ZNF764, TXNL4A, PRMT5, EP400, GPAT4, DLG1, C19orf47, B3GLCT, AAK1, PPM1A, NSA2, CRTC2, MYO6, SH3BP5L, YWHAE, LRRC41, RBM33, TJP2, TNFRSF10B, MTMR4, RALY, HK2, CSRNP2, CHMP4A, POLR2E, ICMT, SMAD3, USP34, CASC3, ZC3HAV1, HSPBP1, SRRM1, SH2B1, CBX1, DGKA, AEBP2, ARIH2, COLGALT1, PNPO, SESTD1, ZNHIT6, MORF4L2, PICK1, RNF10, PSMA1, HSD17B4, IGSF3, TTC7A, DTX4, CCNT2, PNISR, SOX13, OAZ2, EIF2AK1, SLC2A14, SEC13, NOM1, HIPK3, SPDL1, ACIN1, KAT7, SAR1B, JMJD4, EP300, LARP7, UQCR10, COPB2, PHF3, CAST, CXCL16, UBQLN4, PABPC1L, MEAK7, CPT2, SUPT6H, UBAP2L, RNF214, SMARCC2, PANX1, TP53INP2, MTNAP1, GPX1, LUZP1, GPRC5D, POLR2A, PPARG, C12orf43, FEM1A, OST4, DDOST, SPCS2, LAD1, ZFX, WWC3, CTNNBIP1, RAPGEF6, HERPUD1, ZNF74, LOXL3, PWP1, ZFP91, TRIOBP, TYMP, COG8, PPP1R12A, TOR1AIP1, UBE2L3, TOX4, ZNF205, LUC7L3, HOXB3, ETS2, UBR4, AMIGO2, CYREN, RAB22A, POLR3E, ZNF622, METTL3, MKI67, CHMP2A, CRTAP, ABLIM1, PDCL3, BMP1, MCM3AP, PMF1, TOLLIP, LACTB, DTX3L, MOV10, MYRF, RBM39, NCOR2, RAB10, RESF1, HDGFL2, PHACTR2, HLA-B, SLC25A30, SNTB1, ACOT8, LZTS2, VCPIP1, NUMA1, TCF20, STMN1, TPRG1L, PASK, PTP4A1, KDM5B, TSEN15, KLC1, GALNT5, KLHL36, RAB7A, MXD1, POLD4, SMG9, OTUB1, DRC8, TBC1D24, EPHB4, TAOK3, CAPRIN2, PUS1, ACTR2, FYCO1, VIL1, RPS20, DNAJB2, UBXN1, DDX21, FBXW2, BRD8, ITPK1, BLOC1S4, AQR, IRF6, MICAL2, CHRNE, FXYD5, CCDC71, SMAD2, KLF13, TRAM2, C15orf40, KRTAP5-1, WASL, THRAP3, TENM3, EIF1, FNBP4, ERC1, NSFL1C, RMND5B, PLCB3, VCL, CDK11A, CASP8, UNC13D, NFE2L1, MIOS, KRCC1, TMPO, RPL36, SF3A2, ANKRD40, TBCD, NFE2L3, NAA30, ORAI2, RWDD1, ATXN3, TMEM184A, MPRIP, CMIP, ZNF446, SEPTIN9, TERF2, TMEM63B, MT-ND5, TENT5B, RPL7L1, ZNF44, FSTL3, ACP2, ALDH7A1, RCOR1, RBM41, ZNF263, SYTL2, SIK2, ST6GALNAC1, NAT14, HAPSTR1, DLG3, FAHD1, RAB25, KDM6B, DESI1, CUX1, SLC25A23, RPLP2, CHD6, SIPA1L3, IQGAP3, TJP1, TYRO3, SLC43A2, MRPL37, SYNRG, KPNA1, TLCD3A, TUT7, PKP3, EPN1, LARP1B, MICOS10, EPB41L2, CYTH3, NTN4, NCBP2, FAT1, STRN4, TPPP, ZNF282, HIP1R, ZNF607, ID3, TMEM184B, DPF2, SELENOK, LITAF, SDHC, PKIG, PRR11, EIF3G, UBQLN1, BCR, PRKDC, NCOA7, RETREG3, SLX4, TCEAL4, IFT54, RPL18, ZDHHC16, CYBC1, NEU3, PIWIL1, ZBTB41, UBOX5, NR2C2, NOC2L, LRRC56, DCUN1D1, EIF1AD, INF2, CHD4, OSGIN1, JPT1, WAPL, CIAO3, IRF2BP2, SLC31A2, CES2, CHD3, KRT17, SRRM2, P4HB, SETD6, CASP4, CFAP36, SRPK2, MCM3, DGCR8, USF2, DROSHA, IQSEC1, EFNB2, OPRL1, MAVS, GOLT1B, AHNAK2, GALNT2, SHISA5, TPM1, HNRNPA1, GNAI2, IGSF8, ALDH9A1, SLC44A2, RUFY1, STARD3, NEURL4, CCDC57, SCAND1, PPA2, SLC35E2B, EIF4G3, LRRC8A, HRNR, AKIRIN1, PMF1-BGLAP, DYNC1H1, ZNF740, KDM4B, NBR1, PABPC4, CTNNBL1, SOS1, SLC9A1, HMOX1, RILPL1, MIER1, LNX2, UBXN2A, RUNDC1, G3BP1, FOXJ3, MTMR3, SEC23IP, PLCE1, NXT1, LRRK1, NEK6, CEP89, CTDSPL2, NECTIN1, SPRING1, GUCD1, RPS27, GNL3, SVIL, EIF2S3, TRIM11, ZMIZ2, VOPP1, SUDS3, POLR2D, ZNF808, HNRNPH3, SBNO2, SACK1H, RNF126, ARFGEF2, PTPN1, CYP51A1, ZNF438, CAPN2, ADO, MSI2, ARV1, LRIG2, RNF223, CARD8, STAT2, CIDEB, CASP6, CAP1, LSR, RELL1, SAFB, CRK, BCORL1, TPD52, RAVER1, CSNK2A2, PMPCA, ERLIN2, STAU1, ATF7IP2, PCED1A, IDH2, CDK5RAP2, KMT2D, PRPF6, DYNC1I2, ZNF587, OXSR1, KDF1, ZNF440, EMP2, LEO1, IPO4, DEGS1, SNAPC4, WBP4
